Paper: PMC12577738
Gene lists read by software from the paper's tables and supplementary files (Rummagene). Names were converted to human gene symbols, whatever the organism studied; row order is not kept.

Column: iovs-66-13-47.nxml-Table_1-Genes
Genes (14): TLR9, TLR4, TLR2, HMOX1, TLR10, TLR7, TLR8, TLR3, MT-CO2, SOD1, TLR6, HIF1A, TLR1, TLR5

Column: iovs-66-13-47_s001.xlsx-ELISA_e_Figure_8-Gene
Genes (6): IL2, SOD1, IL17A, HIF1A, MT-CO1, HMOX1
